Paper: PMC7352422
Gene lists read by software from the paper's tables and supplementary files (Rummagene). Names were converted to human gene symbols, whatever the organism studied; row order is not kept.

Column: ijms-21-04321.nxml--Gene
Caption: **Table 3**  Variants affecting prioritized genesCCN1 *EPHB2EPHA2DVL1CHRNB2LTBP1TGFBR2 *PLXND1SLIT2KDRFBN2MAML1FLT4 *NOTCH4 *CAMK2BRELNGIMAP1 *ENG *CTBP2LRP1NCoR2 *RNF111AXIN1MAP2K3NOTCH3LTBP4TAB1
Genes (6): CCN1, ENG, NOTCH4, TGFBR2, FLT4, GIMAP1
